Paper: PMC6681794
Gene lists read by software from the paper's tables and supplementary files (Rummagene). Names were converted to human gene symbols, whatever the organism studied; row order is not kept.

Column: Data_Sheet_4.xlsx-GO-Unnamed_2
Caption: sequences13, 14. The GO annotations for selected candidate tick protective antigens were included in **Supplementary Dataset 4**  Click here for additional data file
Genes (16): NDP, PSMD1, RPS13, RPS15, RPS16, RPS17, RPS18, RPS19, RPS20, RPS21, RPS23, RPS24, RPS25, RPS26, RPS27, RPS5

Column: fphys-10-00977.nxml--Dermacentor
Genes (15): PSMD1, RPS13, RPS15, RPS16, RPS17, RPS18, RPS19, RPS20, RPS21, RPS23, RPS24, RPS25, RPS26, RPS27, RPS5
